Paper: PMC2118518
Gene lists read by software from the paper's tables and supplementary files (Rummagene). Names were converted to human gene symbols, whatever the organism studied; row order is not kept.

Column: jem2042825.nxml--Gene
Caption: using the Primer Bank database (51). Sequences used in this study are presented in **Table I**  Sequences used in this studyIL-13IL-17AIL-17FIL-22IL-23RIFNγRORγtCCL7CCL11CCL20CCL22CXCL1β-actin
Genes (9): IL13 CCL11 CCL7 IL17A CXCL1 CCL20 CCL22 IL22 IL17F
